Paper: PMC7216112
Gene lists read by software from the paper's tables and supplementary files (Rummagene). Names were converted to human gene symbols, whatever the organism studied; row order is not kept.

Column: ijms-21-02778.nxml--Protein
Genes (6): ABHD6, CNR1, CNR2, FAAH, MGLL, TRPV1
